Gene lists read by software from the paper's tables and supplementary files (Rummagene). Names were converted to human gene symbols, whatever the organism studied; row order is not kept.

Genes (2208): SP7 COL25A1 DRAM2 ARHGEF6 TRANK1 ZNF185 FOXC1 MAP3K21 ZNF148 SEL1L ZNF85 DNTTIP1 RASSF5 ANTXR1 SPOPL CCL5 ZFC3H1 SKIC3 ATP2B4 ZNF446 ANKRD46 TPD52 ACRBP EHD3 ATG9A CTDSPL2 TMEM86A USP1 HSD17B14 ARHGEF33 GATA1 MCOLN2 NICOL1 RNF138 ZNF320 IDE ZKSCAN8 MRPL1 CARF KDM7A KIFC1 ZMYM2 RAB27B BCKDK SACS ZNF670 TFAM MSX1 NDC1 IGSF3 BCL11A PLXNB1 ADCK1 ATP8B4 PPIF DHX36 MYO5A C3orf62 ST6GALNAC5 LYRM7 BRMS1 APOOL GGH GCOM1 PTGS1 PRDX5 NTN1 TUBB1 SPI1 ZMAT3 PPAT MPZL3 BBS4 ZDHHC12 FBXL13 LEFTY1 WDR19 STARD9 GCKR ACER2 ST3GAL3 MMP24OS UBA6 TNKS2 LIPH IGSF11 MTMR6 SULT2B1 S1PR2 TMEM150A ADAMTS4 BCAS2 VWA3B CXCR4 ZNF518A KYAT3 ANKRD36C EFHC2 KLHL8 ANXA9 SEMA4B ZNF75D UCP2 PAQR7 OR2W3 ZNF605 PROCA1 CDK5 EIF1AX RAD54B CNKSR2 TVP23B ZNF358 RAPGEF5 ZBTB11 CTNNA3 ZNF431 NCOA1 SPIN1 BUB1 POLR3G MFSD2B GMFB TOM1L2 C1orf116 NBEAL1 TMEM198 SREK1IP1 GPR37 ETNK1 STXBP4 MAP2 GRK3 TMPRSS15 SIX5 FGF5 CACNB4 ZNF519 DEPDC7 FAM91A1 CTBS TMEM39A CIDEB CCDC138 MKX NAA15 CABP7 DCUN1D1 UBN2 SMARCAD1 WDCP CHM REL REEP6 ATOSB PRSS27 MFAP3 SECISBP2 DGKH PTAR1 TROAP LRRC24 CA11 B4GALNT3 B9D1 KDM1B AIFM3 ALKBH8 CCDC91 NEO1 CILK1 ARHGAP25 UGGT1 MOSPD1 RAB32 MYRF ASXL3 ZNF799 NUCB2 ECSCR SUPT3H TRDMT1 PHIP CHST12 WRN TMEM145 CTNNBIP1 GPX8 PAQR5 GLP1R MYB C1orf94 RIN1 ZEB1 TEX15 PPM1E MS4A3 OMA1 SEMA6B OTUD6B DNAJC3 BLVRB PRKG1 OXR1 ROM1 PRDM11 IL15 HS3ST3B1 UBE2G1 GOLM2 DNAJC10 BEND4 STKLD1 PLEK WFIKKN2 POLR2M ZXDB TBC1D4 NEK7 CAMK1 MAGED2 CCDC61 IFT80 ATRX HPS1 CHRNA7 CD34 MSR1 CD302 ARL14EP NFKBIA ALMS1 CCDC152 RMI1 EGR1 POT1 ANAPC15 ANKRD12 EXOC3L2 THAP5 SLC26A2 MANBAL ARHGAP9 BTBD7 ZNF697 TRMT13 WAPL ARL5B RHOH CCR4 DST UBE2S FNDC3A APOL3 JMY BZW1 CENPQ NXPH1 SPPL2A GABBR2 SMO GNG11 HIVEP2 AGFG2 SCD5 TMEM74B RAPGEF1 ELK4 TRIM6 GPR137B PLSCR4 ANKIB1 DCPH1 FGD6 CYTH4 MYCBPAP CSF1 ADCY6 RAB11FIP2 PRSS57 ADM RUNDC3B LRAT MMEL1 SMIM15 SAMD5 ANXA1 MAP4 FBXO28 RASSF8 FOLR1 IGF2R MAT2B USP37 UNC45B ELAC1 ZNF219 SAG LSP1 C8orf82 DCAF4L1 ANKRD27 CATSPER2 ALDH7A1 PIP5K1B SGK3 ZFAND1 SOX4 ITGA8 PTH2 DLX2 KIFC2 HELZ ERI1 PSMB9 CDH23 ERLIN2 ZNF22 ELMOD2 LDLRAP1 PNRC2 PIK3C2A EXTL2 PAG1 MACF1 TRPV6 MET LRRC49 ZFP1 C1RL BRWD3 BABAM1 LRRC75A IRF1 XYLB LMNA SAXO4 KCNN1 CLEC1B PLEKHA8 ZBTB44 RCHY1 SIPA1L2 GCC2 RNASEH2B RPS17 ERV3-1 CYRIA GRIPAP1 SLC38A1 PALLD ZNF81 TTK BBLN UTP23 NPB TRIM33 RDM1 DHRS2 ANKRD36B PDZD2 DOCK3 CFAP206 SCAPER ZNF354A VASH2 GPHRB OXTR EHD1 SHC1 NUDT8 RAB23 FTCD THBS4 CLN5 CALD1 OGT FAM8A1 SLA MBNL1 FAM107B IL9R SP3 SAMD9 XYLT2 HEG1 PSRC1 ABHD17C MYL5 MORN2 WDR83OS TFEC IGSF9B TGFB1 ARHGAP30 C2CD5 RAD51AP1 DPF3 NUDT4 ANKRD42 BAG4 CAMSAP3 PAPOLG CNRIP1 ZNF808 GRIK4 RIOK2 LAIR1 NEDD9 HOOK3 CDK6 XPO4 OCLN FAM124B SCG5 DNAJC4 KCNQ5 NPR3 GSTZ1 PRTG PTPN22 TBC1D31 FKBP7 FREM1 PCNX4 CTNNAL1 VPS13C CALM3 LTN1 LEF1 FGF13 IPO7 FAM114A1 CEP57L1 SLF1 ETFRF1 NEMP1 RAB39B ZNF566 DENND6B SLC19A2 DYNLT3 ARHGAP6 NHLRC4 CHMP4C DUSP6 MAPK8 CSTA SPACDR RCN3 ITLN2 PHOSPHO2 LRRC40 RET MBNL2 ZFP30 BCLAF3 CNBD1 AIF1L DPH3 SLF2 ANKRD18B PANK3 USH1G ZNF774 OAF OSBPL8 TAGLN2 FAXDC2 PDE5A ANO5 EPN1 PPP2R5B N4BP2 SEMA3D KCTD12 TRIM15 OSBPL3 ENTPD7 FANCF PHAF1 LRRC58 TPSD1 NTAN1 ATOX1 UBASH3A GFY CHML FGG ZNF391 PARP15 RIF1 UQCR10 RUMY1 PTBP2 JAKMIP2 LAMP2 ADAMTS19 LCN10 FZD3 ATP2B1 PAQR9 SERPINB3 HOMER1 IBTK HDC RBM38 CCDC171 LIN37 NEDD1 LAMTOR1 LGMN PANX2 CARMIL1 TMEM154 DCT ROGDI ZFR SOCS4 GOLGA8O AP5M1 DEPDC4 ZNF439 TBC1D13 ITGB3 ZNF609 EXOC6 RSPH1 PLCB1 MX2 KRIT1 ERLN ABHD11 VCAN MND1 HEXIM2 TGFBR2 JPH4 KLHL7 RFX3 RALGAPA1 STAG2 GPI PTPRH CTSA EEF2KMT GTPBP10 NUDT21 CPED1 HEXD BRCA2 PDGFRB LZTS3 WASHC4 GXYLT1 STAMBPL1 GNAQ PXK PIK3CB RBPJ CRELD1 POLI ZNF10 CAMKK1 RAB10 ZNF107 SKIL FAM184A GPR65 IL33R PDZD8 PLS1 IDUA ZNF302 ZNF675 NAV1 AP1S2 TBC1D8B KIAA1586 PARPBP TANC2 IKZF1 ZNF555 TRAM1 SLC35A3 MVP POLR2J TBC1D32 DGKG ZNF493 DHRS3 SNTB1 GIN1 MRC2 NDRG2 HIVEP1 AFF4 BRD10 FBXO48 ARMH1 CAMKV ANKRD9 SCAMP5 ZNF569 ZNF841 ZNF580 FOLR2 SOX18 MARVELD1 CYTL1 TBC1D14 SUCNR1 BCOR NUP54 DYNC2H1 DMXL1 GNB4 MFSD8 C4orf36 DNAJB5 CNTN5 H2BC21 RHD SIGLEC16 FZD5 IZUMO1 CXCL3 PDGFD PHF6 ERVK3-1 PTP4A1 MS4A2 SLC30A7 NEDD4 BCAN SINHCAF IL18BP ARFRP1 SNCA EPHA5 LAMTOR2 AP5S1 VNN1 SCOC CCDC85B TMEM129 SCAND1 ITGA2 HAL SAT2 PRAF2 CCDC6 CALB2 HLA-DRA SERAC1 SGPP1 MOSPD3 PLEKHG5 SMG1 SUZ12 GLCE B3GNT7 CUL4B PKIA AASDHPPT ZBTB41 RIPOR1 CXADR PDSS1 ZNF845 NOTCH2 HIPK1 WDR47 LAMA2 DENND1B SNX13 STXBP6 ZC3H12C MAB21L1 SNX24 FASTKD3 ZFYVE16 FAM50A SLC5A3 RASGRP3 MYO18A NFE2L3 CAMK1D TMEM267 CTTN STOML1 PTPN9 RAB39A KLHL1 HDAC5 CDKN1A DUSP5 FRMD6 RNF25 FHL1 RNF130 TMEM64 HSD17B8 SLC67A1 DSC2 HBE1 ERICH2 TNKS PRPH GABRA1 GSN SMARCA1 ARHGAP29 DNAJB2 TUBG2 BMP8B SLC25A16 DOK3 IRAG1 AGTRAP C1orf122 RBBP8 GLIS3 OSGIN1 IL7R VASN PRICKLE2 ZNF529 TPSB2 PPCDC HMGA2 COBLL1 C8orf58 ACKR1 TCEA2 ZNF883 NCR3 FOXP1 ARHGEF15 TRIP11 ABCC3 CLNK PALD1 LYST DGKE MAGIX TBC1D9 KATNBL1 CSGALNACT2 LEPR RIPOR3 XRN1 NEXN CCDC24 MINPP1 EYA4 GPR180 PDLIM7 UBXN1 GET4 TMED5 RBM7 CLDN7 APLP1 ACVRL1 LIPT2 ZNF836 TXK ZNF460 SNX30 DISC1 RRAGD MAP3K1 FRY FBXO30 CCDC33 VEGFB CHRNA2 ATAD1 DTWD2 ANKRD44 BPNT2 MBTD1 CPLANE1 IL1RAP PEX6 TRAPPC13 PLCH1 ZNF484 FBXL3 SERTAD3 FPR3 INKA2 LYPLA1 PTGES3 NEURL1B EML5 SOX5 GSTM4 ARB2A PCGF5 INTU SPRY4 FAM241A APOBEC3H FAM111B RASGRP1 CPA3 LYPLAL1 APPBP2 CPT2 IL17RE TARBP1 NRGN UBXN10 SPNS3 CLCN5 PGBD5 CDCA7 MGAT4A PFDN4 BCHE INMT TMEM8B ZDHHC21 CENPK BMI1 PPP2R3A SLC12A6 SPIRE1 TEX19 TCF7L2 LDHD GTPBP8 ZNF292 IL2RB UGGT2 PPP2R3C CCDC148 TMEM40 POLR3B RBAK TET1 LGALS12 SC5D LY6G6F COL7A1 POU3F2 TSEN15 C6orf136 FAM171B POTEC C18orf54 MIX23 ATP13A4 STRN CASS4 RTKN2 DEK VEZT SMIM5 HIPK3 MMD COMMD9 ADSS2 SNX10 TM9SF3 CCDC186 DBNDD2 NINJ1 SPRED1 TGM2 ATP6V0A2 WDR36 MYRFL DENND4C TMEM91 LCOR ZSWIM3 AHNAK TMEM86B SNRNP48 PDE4DIP CHD9 CORO1B OTULINL BATF3 EAF1 CCRL2 SWI5 MPDZ NSDHL TRAF5 MED31 TNS2 MAGED1 PREX1 ZFYVE21 CLASP2 ICE2 INPP5J ZNF708 EID1 EIF4E3 CAPN11 SENP7 ELK3 LY6E ROBO2 FOCAD TYW1B ZNF680 DLGAP3 VWA5B2 ZNF267 KIAA1549 ZNF611 ZNF492 GOLGA8S FCHSD1 TSPAN12 UBC SLC28A3 GNPTG ARL4A SMIM8 CERS6 FER ACTA2 GPC6 CA1 HELLS MIGA2 DRAM1 ZCCHC24 DSC3 TREX1 MRTFB CPPED1 ZNF28 CEL RNF139 LONRF1 ARHGAP5 CD300C ESF1 HS2ST1 RGS3 PDE4D DIS3 ZNF621 GDF3 COA3 STYXL1 TUBB4A ZNF277 RNFT1 WDR89 TF DIAPH3 POLR1F PIBF1 TMEM81 ZDHHC20 BCL2 SIGLEC6 FILIP1L LRRC42 COMMD8 ATP11C HACD2 TSLIG3B NFE2 ELOF1 LRRC32 ABHD8 GJA1 CASP8AP2 RIGI IFT22 JAG2 ARAP2 KIF20B PHLDA1 RPS6KA3 BATF2 AGER PTER DOHH TGFB1I1 RBM43 ZNF654 ARID4A ZFHX3 GPR35 CEP120 HBQ1 TNPO1 ZBTB25 PAX9 UBXN2B HEPHL1 ZGLP1 NNMT JUN LATS1 CCDC112 DOCK11 UTP20 HMGCL DISP2 PRKACB UBA7 RGS6 KRR1 IQCE YOD1 ITGA4 TTN DTWD1 C6orf120 LCP1 NXT2 CCND3 ZNF273 CPNE8 GPNMB RFX7 PELI1 ALDH3B1 KIF20A HAT1 CALHM2 TEF NDFIP2 CRACR2B TREML1 GSTT1 NOXA1 SPMIP11 CDK17 RAP2A XPO1 OSBPL10 CHD1 KIF3A TMF1 MON2 ITGBL1 TMEM33 UBE2D1 USPL1 FN3K STK17B CPD GALNT3 EVA1B UBE2C C5orf24 TSPAN15 CSE1L AKAP5 DDN STK26 KCND1 ITGB3BP ZER1 FAS EEF1E1 FAM135A KHK ACKR2 ATP11B SEMA3A GP1BA TGFBR3L CHMP2A MOB4 GADD45A CMBL SLC30A10 BMP2K ABHD13 PDZK1IP1 PARP11 GSKIP NPRL3 MEX3C PTPN13 SIPA1 ZNF770 EPHX1 NAA30 SHLD2 MTX3 INAFM2 NCR3LG1 ZNF91 CENPE PLEKHH1 MORC3 APAF1 TAB3 HCFC1R1 ZNF396 LMNTD2 SASS6 MATCAP1 FGFRL1 SAMD14 TAPBPL BPIFB3 USP43 ACBD5 TRIM40 BTG2 KLHL23 SPCS3 ORAI3 COL1A1 HRC MARCKS ACHE ZBTB38 NEB ZC3H12A IFI27L2 LTBP2 CYP1A1 TMEM219 UROD TCF4 ADCY7 ZBED6 PTGFRN NKD1 PYROXD1 FKBP2 CER1 C1QTNF12 NCS1 TMEM125 VWF PDP1 DLK1 IKZF5 ICAM4 RSBN1 TENM2 RNF135 ZFP90 TIAM2 VPS9D1 MINDY3 SLC37A1 FNDC4 NRP2 RNF122 CREBRF TCTN1 COPS2 ARFGAP2 NMD3 NTS FAM133A ORC3 EZR SPIN4 FGFR1OP2 CMTM6 TERT COQ8B CDK8 TMED10 OSBP2 N4BP2L1 PNPLA2 CUEDC2 DIPK1A GP9 ZNF280C TIPE2 PMVK MGP MYL4 SNRNP35 ADAM11 RNF125 SLC30A1 CLMN ZMPSTE24 RNASEK OPN5 INHA PCSK6 MTBP RELB ZNF573 LANCL1 UTRN EDEM3 ESYT3 SLC38A9 CDC42 CBL TAF13 WWOX ALS2CL MIDN KIF12 USP53 PALM3 ACSL1 QKI LINGO2 STXBP2 DNAAF2 MXD3 STK38L ZBTB21 POLK USP34 FNIP1 ALDOA ZMYM1 NDRG4 UGCG TBC1D17 TMEM181 FAM228B PCED1B MVK PARVB ZDHHC17 TAMALIN PRNP MIB1 TNFAIP2 TMEM132A TUBA1C FUT6 ADGRG6 FBXL4 TFRC SMIM24 PTPDC1 TNNI2 HAUS6 RDH10 AHCTF1 TUBA4A PLEKHA3 LMTK3 KMT2A APOE B3GALT4 BRIP1 SRFBP1 AMMECR1 CD80 PHEX MYSM1 PPBP RHBDL3 ATG4D ABCA1 SPINK4 G2E3 SLC4A4 PMP22 COMMD10 PCDH12 RHCE SNX8 GPR160 MDGA1 TST CCDC126 RANBP6 TP53INP1 SLC35F5 FCHO2 ZNF780B AP1AR ARSB AAMDC EMILIN1 MIER3 ARL5A NF1 BIRC6 ADAM9 BDP1 TMEM209 FBXL15 FMR1 HR SLC24A3 DCP2 FOXS1 G6PC3 ATP8A1 SLC4A1 PCSK1 MIGA1 ATG2B PREPL MTFR2 RHOF CACNA1H ZNF579 LAMC1 MAML2 NPY1R CDC14A SDSL NAPEPLD TCEAL9 BRAF ASAH2B RADX ZHX1 LYSMD3 ADPRHL1 DMWD STEAP3 AGPAT4 THBS1 MAN2A1 NTNG2 NTRK1 DHX32 C21orf91 SPAG6 SOBP SLC12A2 ADRA2A B3GAT2 KIAA1614 KLHL5 SLC35B3 PUS7L ZBTB33 CBR3 GCHFR ILK GJA4 FRAS1 PIK3R5 IDNK SYP AQP2 GNAZ ERO1A DYNC2LI1 GK GJB2 PLAG1 PAQR3 RAB5IF LARP6 CDS1 CTXN1 SLC2A13 ANTXR2 HSPB1 PMEL GNB5 WDR35 IL11RA FERRY3 CDC50A MYOM2 EFNA1 HSH2D DCK BCAS4 CDC42EP4 KIF21B HDIP1 SYT13 TMEM65 FDXR MICAL2 MVB12B AGO2 CCDC9B PYCR2 ALG10B UBE2V1 PDK2 TANGO2 TUBG1 CCDC3 ZMYM5 CNPY4 MYL6 TMEM238 WWTR1 GIPC2 AP2S1 IL18R1 OSTC RNPEP ATF5 CCDC88A ZFY LIPE SELENOT DEPDC1 CCDC125 EPS8 CHORDC1 C1S VAMP2 UHMK1 DMTN VWA7 MOBP RTL5 UCHL5 PYGO1 OR14K1 EPHX2 MMGT1 RFC3 PRIMPOL TMX3 CSNK1G3 PLEKHM3 IGSF10 POGLUT1 MCEMP1 TMTC3 CAPN12 ZDBF2 TXLNG ADORA2B EPPK1 NUFIP2 PIGV POLR2J3 FCGRT RMND5A SDC3 ELL2 MMRN2 ZNF724 GOLGA8N MED21 NLRP1 INO80D TIMP3 ST6GAL2 MTMR11 MAPK4 KRTAP20-4 RESF1 GALNT1 PSPN RBBP9 SELENOI ITGB1BP2 CHMP2B ID3 VSIG2 LRP6 PAXBP1 RO60 ITLN1 CEP85L SLC25A30 PPP1R9A TULP4 PDGFB FKBP14 KLHL13 SFXN3 ZCWPW1 TGDS MED13L GABRA6 SNORC SLC4A7 OSTM1 XYLT1 SIRT1 CEP83 ZNF385B DIXDC1 SMC6 UBTD2 SCGN TYROBP NABP1 MT-CYB IQGAP1 ZWILCH GNPDA2 TIGD2 DMXL2 GIPR TOGARAM1 ARRDC3 CCNC TMEM144 RICTOR TMPRSS3 HYI CEP290 MTFR1L STRBP CPNE5 STAC3 SMTN PDE3B TMEM161B HGF TUBB2A KCNMB3 PPP2R5E S100A11 TPGS1 PPP4R4 CYB5R3 KLHL15 EMB RLF SLC27A6 CFP DCAF17 CAMK4 SLC25A40 AVPI1 SOSTDC1 NCEH1 PHETA1 VPS25 SMAD6 ZNF804A ODR4 TSC22D4 ZNF655 ASB2 PI4K2A ZNF618 AKAP11 CIP2A USP44 ANKRD30B MMRN1 SLC60A1 SLC16A10 LMTK1 CDK14 SLC60A2 TTYH3 CR1L TNXB KIF17 CCND1 CD6 C14orf93 CD52 SPATA6L KLF12 PEX2 SLC49A4 TNNI3 MED13 ZNF254 PTBP3 ZMAT5 SMIM10 ADRB1 SEMA7A TLCD4 USP4 SHISA9 CDKN2C CACNB3 RHOU CLIC4 COLGALT2 NDUFA3 C6orf47 ZNF90 SHROOM4 SCAI PIK3CA HTR3C FOXB1 GEN1 MAPT ICAM2 KMT2C SIX4 AQP6 FNBP1 ASS1 KIF27 ERFE SLC17A7 EIF5A2 NPLOC4 PIK3C2B KIAA0040 PDE2A C4B TMEM156 ARMC5 YES1 GFI1 SYDE2 LBP ITGA3 GRN COX11 ZBTB37 PRDM6 KLHDC8B MIER1 GP6 SLC7A11 HSD17B3 EVI5L EIF2AK2 VWA1 U2SURP UBLCP1 EPAS1 CDKN2D ATP13A3 MYO10 WNT7A NCKIPSD XRCC2 TATDN1 NOC3L ANKRD26 SULT1A1 IFT88 SLC44A4 TCEA1 PPOX NR3C1 FBXL14 CAPG TMX1 SOHLH2 TMEM123 PAQR4 SEC24A THAP9 TRPM7 RCC1L FEZ1 PHKA2 DLX1 TMEM160 SEC61G ZNF730 BEST1 GPRIN3 BIN1 CD69 TMTC2 ZNF467 NBN USP15 REV3L RBMS1 SPRY1 ASNSD1 RB1CC1 RNF128 REST SETD7 GPR155 SAXO6 LRPPRC AIF1 IGFLR1 EGF GRIN2C ABCE1 LYVE1 ZBTB1 SIGLEC11 ACTR6 HECTD2 PTMS ZNF257 SMC2 LIN9 S100A2 ASIC3 TMX4 NR2F2 PGM2L1 MVD SGPL1 SLC30A3 SMCHD1 OSBPL7 ZNF524 TRAF6 SMIM1 EPB41L3 GOLGA8A HPGD PXYLP1 SMC5 IFNAR1 MS4A15 SPSB2 ARL15 B4GALT6 CORO2A PRSS36 TMEFF2 SLC25A46 SLC25A32 NT5DC4 HSPA13 ANK2 FASTKD2 SERPINB6 ESPN BMPR2 STRIP2 TXNDC16 S100P HDHD3 CCDC12 RPS6KB1 ATAD5 FGFR3 ITGB2 WFDC1 RAP1GDS1 RGS17 DNAJB14 VGLL3 ARFIP1 GPR63 FPGT LITAF DACT3 FEM1C SCAMP1 ZNF765 CD164 C5AR1 M1AP MB21D2 BLTP3B MSANTD2 SIX1 DPH6 AP4E1 ZNF704 HPS3 CA8 TES GMPR SPAST ZNF780A MSRB2 ERO1B PCMTD1 ARL6IP6 HYCC1 SLC31A2 TIMM22 TESK2 BTBD6 ATOSA CCL25 CDH12 C8orf88 TRADD CCDC141 TLR3 ZFP28 BMPR1B ZNF541 SLC9A1 LNPEP TXNDC9 ROCK2 ZNF92 ATP1B2 CACNA2D3 NUP160 TRHDE TRIB1 ENC1 GPX1 TIAM1 TNFRSF21 PGAP1 MAP9 SLAMF6 HSPA4L ZNF100 GNB1 NEK8 SLC35G2 ZNF644 SLC25A1 ZNF208 TESC TCN1 PFKFB4 CEP170 AQP5 SLC15A2 ITK SLC38A2 VASH1 CD84 HPDL SSC4D EBP CMTM5 KLC4 SOS1 SEMA3C ENPEP PPP1R1C ANKRD36 ETAA1 LCN2 USF3 FAR1 UNKL CLOCK ZNF43 GOLT1B LIMCH1 ABCB6 TAFA2 SAMTOR AMN1 ADGRA3 RASA2 DORIP1 NFAT5 ATG9B NUDCD1 PFKFB2 AKR1C3 ILDR2 SLC39A8 TSPAN33 TMED7 HERC2 HEATR3 ACOT11 EPB42 C1QTNF6 PTGER3 CABP4 SNRPE HBG2 ZNF676 GPR146 SNN MYNN PTPRCAP FES PDIK1L RNF13 GPR75 MYLK ALG6 USP45 USP31 PRIM1 CTSG PROSER2 ZNF711 GNAI1 CCM2L ZNF800 SRXN1 ZNF354B MACROH2A1 COL6A5 C1orf226 PPIL3 TUBB4B RAPGEF6 LDLRAD3 DNAJB9 EXOC3L4 OPTN SELENOM PRG2 MLF1 ATM SLC25A36 SRC PCNX1 ARHGAP27 TMEM38B CFL2 RFK PTGER2 HLTF ORC5 PTPRG GPKOW GLS AK4 GLRX2 GPR132 ATP23 TMEM126B TNFRSF14 ADAMTS3 ZNF681 PLEKHO1 AMOTL2 GABRB2 OSGEP FAM76B UBE2W CGGBP1 PKN2 CNKSR3 MKLN1 HYLS1 PLP1 VNN2 MCF2 ONECUT2 B3GLCT CLDN4 SLC10A3 KASH5 HSPG2 SH3D19 CCDC88B TMEM170A SLC10A4 RLIG1 FRS2 CSF1R GP5 GOLGA8T ZC2HC1A FAM120C CDC25B MCRIP2 TNFAIP3 CD2AP NIPBL IFIT5 FAM169A MTMR10 ALDOC ZNF816 PNRC1 IL1B TSPAN6 IFI35 LMBRD2 BMF DICER1 CLEC4F PRKCD RAB13 SAMD8 EXOC5 EXOC3L1 GOPC ENPP4 TEX9 ZNF138 FAM117A CYB5D2 CEP44 CTTNBP2 ADGRG3 ST8SIA4 SMIM13 RPS6KA5 ZNF217 TLR6 ZNF596 PCDHGC3 TAOK1 NR6A1 HEATR1 DPP8 BIRC3 PIR PIKFYVE GNPNAT1 LSM11 TMEM107 TRAPPC6A A2M STAT4 SYN3 GTF2H2 DOCK9 MDFIC IL6ST TBXAS1 C1GALT1 DNAJC27 MYCN PTGER1 HMCN1 TBL1XR1 ART4 LMAN1 ASPM COX6B1 CUL5 OTOF LRRN2 NR1D2 RSL24D1 GYPA MANEA TMEM167A PIERCE2 HBA1 ZBTB10 SLC16A5 CDH26 LRG1 GNG8 DHCR24 CCPG1 BHLHE41 ZNF441 PADI4 KNL1 NPHP3 RRM2 PMS1 PABPC1L CADM3 LY6G5C RHOQ KLHL28 AGTPBP1 CDON ALAS2 RASIP1 ALG10 EEA1 QSER1 SCN9A PPIP5K2 NCOA7 KCNIP2 SYPL1 ERCC8 DAB2IP ZGRF1 IMPA1 DHRS11 SNCG LRP2 USP16 SLC10A7 SNTB2 RCBTB2 LZTFL1 BCL2A1 SLC23A2 NAA16 ZNF703 NEURL2 ZNF98 VAMP8 PHKG2 GON4L ZNF420 HNRNPU TENT2 SEC14L5 SLC16A7 TCF24 ZNF117 LPP IFFO2 ISG20 FZD7 CFAP45 FAT4 TALDO1 FANCM NCOA3 SLC39A10 TENM1 BMAL2 EXPH5 ISM1 FLOT2 DNA2 ZNF641 TMEM245 FOXN2 IKZF3 SMIM29 NUDT12 PARD6B YEATS4 TYW5 MYCBP2 FBXO6 ERAP1 TGFBR1 SLC22A15 PPP1CB CCDC82 BEND6 C3 NT5M KPNA5 TMEM9 USP9Y LRRC43 PRKDC ZNF280B NBEA GLMN SUCO MAP3K2 SH3TC1 NLRP3 DENND4A SGO2 MGAT5B FANCB NANP ORC4 STT3B MRAP2 TSPAN32 IGFBP7 ZNF251 C19orf81 NLGN1 SLC25A29 TRAPPC8 DDIAS TBC1D19 LPCAT2 PLA2G15 PLEKHA7 XPOT PTGIR CREB5 STAP1 SNX16 ASPH PLD1 PRKG2 TGM5 NR5A1 MAB21L3 AFAP1 ALAD FNDC3B MPZL1 VPS13A UBE4A MAL ZNF30 SLC52A3 ITGA9 ANKRD50 TPD52L1 ARHGEF25 FAXC ZNF581 AQP11 ESCO1 CD9 FAM234B SCYL2 WASF3 CD40 HYCC2 HPSE ZNF283 APBB1IP ZCCHC9 VWA5A CLEC4D IPMK AHRR CHSY1 TTC21B MYO9A TANC1 LRRC8B RGPD8 PROCR LDB3
Column: 41375_2024_2245_MOESM6_ESM.xlsx-Sheet1-Suplemental_Table_1_Differentially_expressed_genes_in_HEL_transduced_with_inducible_shTRAF6_treated_with_doxycyclin

Paper: PMC11073974
